Paper: PMC7905598
Source: Rummagene, which extracts columns of genes from supplementary tables. Genes are given as human symbols even where the study used another organism, and not in the table's order.

Column: 12935_2021_1768_MOESM5_ESM.xlsx-UTRN数据整理-Sample_Name_1
Caption: tissues presented lower expression of UTRN (n = 20) while benign nevus (n = 1**5**)  Additional file 5. The amplification file for the qPCR analysis
Genes (10): ACKR2, ARHGEF15, ATP5PF, C4A, C5, C6, F5, GAPDH, MAB21L3, TWF1
